Paper: PMC6103745 (part 2 of 5)
Source: Rummagene, which extracts columns of genes from supplementary tables. Genes are given as human symbols even where the study used another organism, and not in the table's order.

Column: elife-37184-fig3-data2.xlsx-RBFOX1_A5SS-Unnamed_1
Caption: Although QKI and RBFOX**2**  RBFOX1 rMATS splicing output
Genes (1777): ANXA4, MCMBP, CRELD1, TMEM128, DDX39B, MAEA, HMGN3, USP32, C5orf22, GABPB1, ENSA, PUM2, ITFG1, CCHCR1, CDH1, PLD5, LGALS3BP, KLHDC8B, BPTF, TCF7L2, RNASET2, ALMS1, ANKMY1, SLC12A4, SH3BP1, PLEKHB2, SF3B1, PHF1, FAR1, NELFCD, MAP3K4, OSBPL5, ADAM15, UBE2H, ARMC10, PTK2, INTS14, CUTA, NRP1, MAF1, WDR3, MRPL9, ETF1, LIG1, PMS1, ECI1, TROAP, GLOD4, STK25, CACTIN, PUDP, WDR41, RB1CC1, TADA2A, PSEN1, TNFRSF10B, POP5, MAP3K9, OTULIN, BZW2, LSM1, CAPN1, HMBS, VARS1, NOP56, TLE3, NOC2L, MAN2A2, HPS5, MRPL24, SHKBP1, DLG1, CHTF18, DCAF11, SLC2A6, DUS3L, TTC14, ATG16L1, JTB, CNTROB, DALRD3, EPGN, RPS3, POLR2E, RHOT2, STAT6, PSMD11, ALS2CL, COX4I1, PAXIP1, UBR1, PTBP3, PLCD1, NEDD1, ACOX1, RINT1, TMEM94, PRPF38A, RRM1, ANKHD1, PKM, ROBO3, GSTA4, PSME1, HAUS4, CDC25C, FBXL6, ZNF688, KIF22, HMGN2, PDLIM2, CEP68, VTI1B, FHIP1B, COX7C, SMPD1, NONO, PARP1, PIGT, USP21, ZC3H7A, CNOT4, KANSL2, SAMD9L, ECT2, CAPN2, ERBIN, TBL3, CWC25, USP37, THOP1, PRP4K, DVL1, ALKBH6, GATD1, GNPAT, POR, IMPDH1, PPME1, SPINT2, TRIM5, TEP1, GADD45B, MOV10, STING1, CHCHD5, USP7, ATOSA, NAP1L1, IMPA2, PRMT5, TP63, FANCA, DVL2, INTS1, EXOC3, BTAF1, WDR74, UBL5, CENPC, CASP7, RANBP3, CHCHD3, MIA2, PTPRU, SCAMP3, ATP6AP1, RECQL4, ARL6IP4, CORO6, CENPW, RETSAT, SMARCD2, PML, SLC4A7, MKNK2, SMC4, NCK1, METTL26, SNF8, ZNF518A, PSMA4, TMEM245, SUN2, S100A14, IFRD2, NDUFA13, RRBP1, RPP25L, CCNT2, MTF2, PTGES3, BLVRB, ZC3HAV1, FXYD3, CCNDBP1, STX4, TXNDC17, BCL3, SYT8, PTMA, USP4, PLEKHA5, CLDND1, ATP5F1B, POMT1, HMGA1, HSCB, PPM1A, PABPC4, SMYD2, GAPVD1, ACO2, RAD50, AKR1B1, ZMYM5, USP8, BAX, YIF1A, CDC42SE1, MPI, QTRT1, TRAPPC14, DOCK5, ATXN2, YPEL5, SGSM3, ATG4A, DGCR8, SMG7, MTCH1, RNF145, CNOT12, MTO1, EVA1C, MAGOHB, RABGAP1L, RMND1, PSTK, NDUFB10, MAT2B, EOGT, DDX46, ATXN3, HERPUD2, SRRT, DECR2, CCNB1IP1, IRAK4, PPP1R7, TRAPPC11, TRIO, YIPF3, FNTB, CDAN1, HEMK1, TOX4, FTSJ3, NAA60, GEMIN8, NEURL4, BLTP2, TTLL4, KLHL17, RAD51AP1, ZCRB1, EEF2K, SLC25A1, AMZ2, SUMO3, ZFAND1, TBC1D7, MIGA2, ATP5MC1, RSL24D1, MVD, NOP53, ESRP1, SNRPA, RPP30, TPRKB, PPIH, AKT2, SLC2A3, RABGGTB, DNAH14, PARK7, ZNF276, EEF1D, UBR3, TCEAL4, SNX11, PARP2, UBXN1, DAP3, ASCC2, ZSWIM8, AURKA, PTPRK, FANCI, DPH7, TBCD, CHD9, ITCH, NDUFA10, ZNF266, GMPPA, HSF1, COPS3, ANKHD1-EIF4EBP3, SRSF5, OSBPL1A, CKAP2L, RPSA, TMEM33, CANX, POMGNT1, DENND4B, C3, NRM, RAN, NLN, CEP95, PARD3, HAUS7, TOP3B, TTC5, DBNL, HTRA2, ATG9A, CDK16, RAB7A, GTF3C1, AREL1, VANGL1, SMARCC2, SORBS3, EEF1AKMT2, ULK3, TTC19, TSR1, ITGB1BP1, PDXDC1, SDHB, TBL2, MIA, RMND5B, ABI2, HAUS5, CLK1, DPAGT1, ECHDC1, CLN3, FASTK, ATP2C1, NT5C3B, CASP8, ATP5F1A, INO80B, TSLIG1, CTNND1, RSRC2, TINAGL1, ARHGAP11A, RACK1, NDUFS1, NCEH1, PTK7, EOLA1, DNAJC19, FXR2, ABHD3, ADAM19, TVP23B, HP1BP3, BRD2, SRSF1, EXOSC10, AMDHD2, SAT2, WDR18, RGP1, RNF220, RPS4X, NDC1, IRF2, SLC44A2, UBAP2L, SPHK1, FANCL, EZH2, RPS2, UMPS, GGA1, ZWINT, ZNF669, PBRM1, MRPL52, SLC41A3, FBLIM1, RPS25, TCN2, NFIB, TMEM218, LRIG1, GOT2, BECN1, CD44, ALDH16A1, SMG1, TIA1, RALY, LRRC28, HOOK2, PYROXD1, PTK2B, RBM3, CCS, HM13, FNTA, CIRBP, CLEC16A, POLR1B, WDR35, TPM3, ELMO2, ZC3H11A, NMD3, PHF5A, FAP, RPL30, BDH2, IFT172, PPFIA1, NT5C, SLC36A4, VPS52, C1orf35, SUMF2, KLHDC2, PARP14, DEPDC1, HECTD1, TP53BP1, PHYH, USP36, WDR26, PNKP, COG4, PSMD13, TMEM134, SLC39A13, CHD3, KRABD3, EHMT2, RBIS, TATDN1, MAN2C1, IDH3B, NUDT12, BCO2, CIAO3, UBTF, DDX41, TBCB, NPEPPS, RPL6, PARP6, PNPO, NOSIP, PTGS2, EXO1, SEC11C, BRF1, SERHL2, EME1, UBQLN1, STT3A, CALD1, INTS11, BUD23, ABCA5, CMTR1, ELMOD3, MLH1, FHIP2B, TAF15, KREMEN1, IPO4, PCYT2, IMMT, PBXIP1, MEN1, LZIC, HSPD1, MAPKAP1, TRAPPC6B, ESRP2, SAFB2, DOCK7, TRMT11, WDR91, GET1, PLPP5, ZFPL1, RPS6KA4, MICALL1, NCBP3, ABCB8, CCDC74A, MTRF1L, TSN, ZBTB35, ASB9, MLF2, FBL, ADARB1, ZDHHC4, CD82, RSRP1, WBP1, REPS1, AIRIM, CORO7, MARF1, ARIH2, FAM149B1, UBE2J2, PCNX4, ARHGEF5, IRF9, SMTN, NAA16, CD46, POLR1A, ATAD2, WWC2, BACE1, NPRL2, PARP10, SELENOH, DPY30, KTN1, EXOSC2, RHOC, HSP90AA1, CYB561, MAP4K4, DNAJC17, PDPN, C19orf47, DST, AP1G2, RPL13A, RRP8, FADS3, BRD8, RDH13, ENTR1, PFKFB4, VDR, CDKN2AIP, MTIF2, TAF1D, CPSF7, PEX19, USP9X, PQBP1, RPS6KB2, TRPM7, PRKRA, PIN1, IKBKB, NSUN4, SLC75A1, ACADVL, FDXR, WIPI1, ARHGAP22, HSD17B7, MAPRE3, RALGDS, GCFC2, CNKSR1, NLRP1, TCIRG1, COPS5, AACS, TAF1, UBE3B, PGAP2, GUSB, SREBF1, HNRNPH3, ECSIT, JMJD7-PLA2G4B, RPLP0, KAT2A, RAB4B, SLX9, CUL4A, ITGA3, CDK5RAP3, AKR1C1, THBS3, SAA2, RIPOR1, PSME3, TTC8, KRT7, NFS1, EIF4G1, MRPS11, STAT3, NFKBIL1, INTS8, FASTKD4, CAPRIN2, KPNA6, ASNSD1, ERBB2, PEX10, RAB11FIP1, NAA10, DDX51, MTX1, SH3YL1, SEC14L2, NUB1, TCF3, METTL8, AFTPH, PARL, PVR, NEMP1, UBR5, NFAT5, MIB2, SEMA4B, RCC1, PLRG1, NAGK, NAE1, NT5DC2, TOM1, RSAD1, TRNT1, ELMO3, WHR1, RPL7A, RNF214, SNX15, MAPK8IP3, RNF31, BAIAP2, ABTB1, ABCD4, AMPD2, METTL23, PSMA7, STK16, DYNC2H1, FCSK, PSMC6, P4HA2, INTS10, TMEM175, SRRM1, RREB1, EEF1B2, CIZ1, STARD4, OTUD5, KMT2C, ZNF561, PDCD6, OGFOD3, ERC1, INPP5K, HERC1, IFT80, STOX1, MLKL, PTPRE, FBXO38, NUBP2, PSMD9, TTC31, VCF2, SPATA18, PMPCB, PLAU, FARSA, PRPS2, RPS8, PSMA6, GMPR2, CYBC1, LPIN3, SCARB1, RACGAP1, DNAJB2, EMC1, PUM1, MORC2, MTMR11, LIN54, PACS2, AKR1C2, LNPK, SAAL1, RIOK1, DHX29, TMEM255B, MADD, DDX24, HELZ, IZUMO4, YDJC, SMARCB1, DCTN2, LZTR1, CLASRP, CENPH, RNF170, LSS, MYL5, GRK2, ZNF598, ILKAP, DCTN1, SPSB3, RFC2, GALT, NKAPD1, SKIC2, IL17RC, MDH2, EIF3K, HNRNPAB, ARL16, CARD8, OGFOD2, LTBP2, DHRS7, NAT9, CSTF1, PPP4R3A, C12orf57, ACTR6, TBP, DNMT1, IFI6, FOCAD, MGAT4B, CCNL2, INTS7, MUS81, HERPUD1, ELOVL1, PIGA, PAK4, RPAIN, CYP27B1, SPINT1, NUP54, THOC6, CNOT1, NDUFAF6, MRPL11, MRPS2, EPN3, CYTH2, IFI35, FNDC3A, XPOT, DUS4L, PCNT, CYREN, NRP2, PPIL2, MYO18A, ARID4A, RRP12, DPH2, RPL9, MATR3, LCMT1, DPH1, GRB7, ASPSCR1, CHMP2B, TNS2, MFF, TBC1D8, TMED1, CES2, SLC25A37, DMAP1, RTN2, RAP1GDS1, YAP1, TRIM24, TMF1, STARD3, MICAL1, GSS, NR3C1, WNK1, BAZ2A, BACE2, ZNF692, RPP21, NDUFAF7, NDUFV1, HNRNPH1, RPL10A, PPP1R16A, EIF2B5, CDC37, TRAFD1, AFDN, CPSF3, ACTG1, OS9, NADSYN1, CENATAC, CHD8, PLD2, BCAR1, EOLA2, HUWE1, AKR1A1, LARP1, PHPT1, TRAF4, CENPK, CARD19, SDR39U1, ANKRD13B, SUN1, DIMT1, PAXX, CCNC, CNBP, PUS7, DDX56, HSD17B10, ISY1, SUCLG1, ZNF7, ARAP1, NAA40, SSX2IP, TACC1, PRC1, SNX14, MPP1, CLPTM1L, CNOT6, PLPBP, DNAJC11, CLK4, XPNPEP1, RBM5, SF1, UNKL, PRDM4, PPIF, NOL3, POLD1, LRCH3, PAXBP1, MED12, PDCD2L, CLIP1, FLOT2, CD151, TUBG1, GSTK1, PRKAR1A, RPL12, KIF2A, SSBP4, SEC31A, EIF6, B4GALT3, ELAC2, U2SURP, CIBAR1, FPGS, GRHPR, CSNK1G2, ACSF2, MDK, SUV39H2, PTPN18, GALE, KPTN, DPM1, SH3TC2, ANO7, RNPEP, ANPEP, KRTCAP2, MTRR, UPP1, FZR1, FAABTP, DLK2, TM9SF1, CNOT8, RPUSD3, APLP2, SIRT6, ITGB6, SMIM29, PIH1D1, SLC12A6, EXOSC1, THOC7, INPP4A, DBNDD2, SH3D19, GCDH, DLGAP4, SCNN1A, PPP2R3C, RPL10, MZF1, IRF2BP2, NME7, UROD, WWC1, TSPAN4, SLC26A6, MOB4, KDM2A, CLIP4, DMKN, FBXL3, NMRAL1, DBF4, HIVEP1, CGRRF1, RELL2, TMEM126B, PPIA, BRWD3, SPIDR, VPS28, MMS19, NOAZFP, ARF1, SKP1, MTERF4, ZBED11, LARP7, LAS1L, RABGGTA, PNPLA8, IVD, BCL2L1, BCL2L11, CAST, RPL26, LMBR1, HLA-A, CCDC14, MRPL21, N4BP2L2, TARBP2, TOP6BL, UBE4B, SMG9, DENND2C, YBX3, RBBP5, ABHD11, AFG2B, RPS15A, YIF1B, GGCX, ANAPC15, RPL13, COMMD4, MAPKBP1, DDX52, CCNL1, RPS16, ADISSP, RAD51, RPL41, SNRNP70, CDK11A, SGO1, MDM2, NCOA3, MICALL2, IFI44, NXF1, FLNB, DHPS, STARD3NL, ZNHIT1, PON2, TCTN1, LMF1, PTPN13, BSCL2, PHKG2, INPP4B, MRE11, MTA3, THOC5, CSF3, FLOT1, IMP4, ZNF410, GRINA, TASP1, ZMYM1, COPS6, TNFRSF25, ALDH18A1, NUCB1, ALG13, ANAPC5, STAT2, SKIL, TTPAL, CEP41, YY1AP1, PHC2, ZNF185, LETMD1, TFG, ANKRD54, MCM4, E4F1, EIF3G, TPM1, PACRGL, TACC2, NCKAP1, AKR1B10, BZW1, APEH, U2AF2, EEF1G, ANKZF1, ADNP2, RAB10, PCK2, PPP1R12A, PNISR, VEZT, PFKM, CDK7, GNL3, MAN1B1, SND1, CERS5, SLIT3, ANAPC11, MITF, C6orf136, NOLC1, POPDC3, LTBP1, WDR47, OCIAD1, OPN3, LIN37, WASHC5, MRPL38, TRMT6, TANGO2, DEDD2, NPHP3, C8orf76, NCOR1, FBXW5, HSD17B4, ZFYVE27, CAND1, KHDRBS1, TLE1, RPL7L1, VIM, FAM219B, DRG2, JMJD8, TRIM7, ATG4D, ALG9, CLN6, KLC1, DVL3, POLR2G, ZGPAT, TRAPPC2L, ACSS2, TMEM126A, TRIT1, CFL2, PLCD3, UBE2V1, HEXA, HECTD3, SLC8B1, ELP6, GPS1, BCS1L, CYB5A, ENY2, SYT14, PRPF39, NCOR2, TCF25, CD109, RNF185, CPNE1, DSN1, AUP1, RIOK3, LONP1, MSTO1, AP5Z1, MBD1, COL16A1, RUVBL2, IBTK, CEP295, KHSRP, PELP1, SLC6A9, SRSF2, CINP, ZHX3, APEX1, CETN3, PHIP, SART3, RNF167, PLXNB1, ST6GALNAC6, CHMP1A, FDX2, TAX1BP1, DDX54, ROBO1, NDUFV2, ANO9, DPP7, ANKRD12, GRN, METTL4, COQ7, ODF2, NTAN1, NCDN, ARHGDIA, GPR108, ST3GAL4, FERMT1, EXOSC9, SPRYD3, CCDC91, STX10, PSMC3, GPX4, NME3, FAHD2A, TM2D3, ITPA, CTBP1, TOP3A, EIF1AD, ELP5, ZMAT2, UIMC1, SRSF7, FKBP10, TBCK, DAG1, KIZ, TMEM150A, PTGS1, EPS15L1, FAHD2B, POLR2I, WBP2, USP34, PCID2, ANKRD65, PBK, PHC3, HNRNPC, MUTYH, PPA2, RMP64, TMX1, ASAP3, TGFBI, DGKA, GAPDH, GORASP1, ANAPC4, RBCK1, SARAF, USP48, SLC50A1, UPF1, CHIC2, PHC1, DCUN1D4, RDH11, ARPC1B, CCNQ, DGKZ, SOD2, MGME1, KLHDC4, NUP98, PUS7L, TALDO1, GBP3, RFNG, WIPF2, TECR, ACTR1B, RLIG1, KRT17, USP5, UBE2N, IL1B, IDH3A, ERGIC2, C9orf72, KDM5C, APTX, XPO7, XPO5, SLC9A6, CCDC74B, HMGN1, USP15, UFD1, NHEJ1, PROM2, ADCY6, TMSB15B, ANKRD42, HDHD2, PANK2, MYO19, RBMS1, FIP1L1, MED15, POLL, EMP3, PPARD, UBE4A, TIMELESS, SSR2, PLEKHG5, IQCJ-SCHIP1, NUP205, CTDSP2, ZMYND8, ATG4B, TXNDC9, SNRPD3, GNPDA1, MXI1, ZC3H14, USF1, MT1X, WDR90, PPFIBP1, WRAP53, POT1, HACL2, ROGDI, NAA50, ENTPD4, PILRB, NR1H2, CARS1, DNA2, AAMP, ATP11B, TSPAN17, PCNX1, DDX5, TMEM161A, SH3RF2, ATP5PO, CLSTN1, POLR2F, GPAA1, WDR55, RPUSD1, FGFR2, FAAP100, TMEM79, EFR3A, CTSL, SSNA1, KIFC3, UBXN8, NECAB3, ATF7, GSTZ1, AKAP8L, RPS12, TRPT1, ATPSCKMT, CKB, RNF126, MYL6B, KNSTRN, FLII, HIPK1, CAMK2D, TFDP1, TDP1, WDR46, ATG16L2, TFDP2, NIT2, ZSCAN25, RPS3A, TRA2A, SEC61G, PIGH, NCAPG, WDR83, NDUFB8, PPM1K, MYD88, ACAD9, TRAPPC4, CBX1, RNASEK, OSBPL3, DDX47, ZNF148, LLGL1, BRPF1, DDR1, YBEY, EIF2D, UBE3D, SHMT2, APAF1, PLEKHH3, TMEM230, PLOD3, CIC, BAG6, NDUFS5, RPL3, GDAP1, CEP170, MLX, CFAP410, MRPL2, NPC2, PABPC1, SNAP23, RRP1, TUBGCP4, RAI14, ASL, THAP5, FTSJ1, RFX5, FSD1, PIDD1, HNRNPM, GMFB, GNAS, INPP5D, POLR3H, COMMD2, TPR, HDLBP, B4GALT4, GANAB, CDC42SE2, PRRC2C, ANXA2, SMPD4, SERPINA1, RABGAP1, UACA, SELENOW, SP100, ALDOA, FIBP, SLC52A2, TTLL3, KATNB1, EMC4, ADPRM, RPS11, USB1, RBMS2, GOLGA3, CLPX, EIF4B, TAF6, EIF4ENIF1, RCHY1, PHLDB1, PSMD1, ISYNA1, FBXO3, ZNF3, SYVN1, KCNN4, ST7, ARFIP2, NPIPA1, KAT6B, SIRPA, GOLGB1, CLK3, NECAP2, DDX19A, HYI, TMEM208, CDK10, U2AF1, MINDY2, SUCO, KBTBD2, MPV17, PPP1R37, ADD1, BPHL, LTBP4, RPL28, ARFGAP2, WAC, JPT1, ACAA1, ADH5, FXYD5, MTAP, RPL21, DUS1L, SLC25A3, MAPK3, LAMTOR4, GYG1, NTMT1, TRMT1, CRK, IMMP1L, GTF2B, SYMPK, E2F4, NARF, QRFPR, COMTD1, LGMN, CNN2, PIEZO1, GORASP2, FKBP1B, RAP1B, FAM91A1, EIF4G2, BMP1, ABHD17A, DCAF4, DCXR, CALCOCO2, UTP4, PKMYT1, ZFYVE19, ADGRA3, SPAG5, P4HTM, ITGB1, PCGF2, BBX, PCMT1, PTPRZ1, BCR, PLK4, MAU2, EWSR1, MYCBP2, PLK3, RPL17, CFAP97, TUBGCP6, CAMKK2, GPR107, VCPKMT, SH2D3A, DLST, MRRF, PNPT1, COQ8B, PCM1, RFC1, ACTR10, ARL8B, ATP5MG, RAB3IP, TYW5, POLM, HTR7, UPRT, BBS2, GART, STPG1, HUS1, PCCB, UFM1, ING4, COMMD6, CHMP4A, LYN, TRMT2B, STX16, DDX11, SURF2, ZFAND2B, TENT4B, CAMK2G, IFI16, ALDH3B1, BACC1, JKAMP, CEP164, PEA15, VAMP4, PHB1, MINK1, NSD2, GPD2, PPP2R2A, NCOA4, HAX1, MED23, THOC1, SNX25, MGST1, MBD4, RPS19, ZC3H18, TMEM9, OSGEP, NTHL1, SNRPA1, MRPS23, MFSD11, ANXA5, GLTP, XIAP, SSH3, PITRM1, LARS1, TP53I3, STARD10, SIGMAR1, POGLUT1, SLIRP, CD99L2, CLMN, ISOC1, ZCCHC17, IFI27L1, MAPKAPK5, TMEM147, POLD3, DPP3, CABYR, ROCK2, PPP4C, TAF4, LMBR1L, MYL6, MID2, SDHC, GSTCD, CTSA, CERS2, RAD51C, ERAL1, QTRT2, PLEC, NELFE, PPP2R2D, MCTS1, OGFOD1, ADAR, REX1BD, SH2B1, PLD3, EPB41L2, HSPA9, PIGG, RPL35A, RNF123, CHCHD7, CNPPD1, FBXO7, CCDC24, ITGA5, KLF7, PRRG2, NDUFS7, SCRN2, PSMC3IP, PCBP4, ITGB4, CREB3L4, HDAC7, ARMH3, ABCC3, SBDS, NAPA, NLE1, RWDD2B, NAPRT, MORN2, MRPS22, RNF187, EIF3F, DMAC2, MRPL55, PES1, PEX1, CEP120, RBM8A, MRTFB, RPUSD4, SFSWAP, ZNF232, TCEAL1, NAA38, THOC2, WIPI2, CAPG, SLC38A9, TMEM106C, WDR4, ZNF740, RO60, FBXO44, NETO2, COP1, FAAH, AGBL5, CLPP, USP43, TSPAN31, PLIN3, LIME1, DEDD, CENPT, FRMD6, TKT, GPS2, CS, XBP1, PIAS3, CEP83, NDUFS8, DMPK, GATD3, HEXD, MAP3K12, DENND4C, ITPRID2, PRKD2, MTMR2, STX5, KIAA1191, CCDC66, MAD2L2, ALOX15B, CENPN, NABP1, BRD1, STUB1, FECH, DMAC2L, PTPA, BRMS1, PRKCSH, ATP13A2, KCTD18, ZNF652, LRSAM1, RBM10, IFT22, STXBP2, CHUK, ACTL6A, DHX57, RNF13, NUDT16L1, TVP23C-CDRT4, PNPLA2, PPIE, NF2, IRF3, BABAM1, CDK18, SLTM, PYCR2, BRWD1, ZNF207, DGLUCY, GUK1, CXXC1, SESTD1, RAB5IF, PSMD4, RNF25, ATXN2L, WDR73, AFAP1L2, FAT1, BRCA1, UBE2I, SPATA20, PPOX, IREB2, SLC25A22, COX7A2, GPRC5C, COQ6, CNOT2, CHID1, COL7A1, ZNF544, ERCC8, VPS50, AQR, HAUS1, UQCRH, XPO1, KLC3, HNRNPA1, PEDS1, HARS1, ARRB2, CYB561A3, FLAD1, PECR, FIGNL1, HPS1, UBE2Z, SLC37A4, MYO10, R3HDM4, TMEM161B, THUMPD2, RAB34, BCL11A, SPART, GOSR1, EFTUD2, EIF3L, KAT5, AGPAT1, SETD6, SSR3

Column: elife-37184-fig3-data2.xlsx-RBFOX1_RI-Unnamed_1
Caption: Although QKI and RBFOX**2**  RBFOX1 rMATS splicing output
Genes (1840): VPS51, SCYL1, SLC7A6, SGSM2, C1orf159, PCYT2, CASP4, TMEM80, WDR55, RPS9, NR2C2, NKIRAS2, CNOT3, RELT, ADA, CIRBP, PNPT1, GMPPB, NT5C, DHRS1, TIAL1, NARS1, CNTROB, IQCK, PCIF1, MBD1, GSTK1, EIF3G, HIRIP3, PRPF31, B4GALT3, AKT2, NR2C2AP, DENND4C, NAT9, BRMS1, KANK1, ZBTB21, CAPG, ARAP1, OGT, KLF6, CFAP20, CARS2, CASC3, IZUMO4, CDIPT, MRRF, C1R, PDHB, LARP1B, VDAC2, UGP2, DDX51, NOP53, CNKSR1, MICU2, MAF1, PHIP, NGDN, RNF214, NUMA1, TAF15, SLC35B1, CLK2, STX16, TBC1D10A, ZBTB17, ARHGEF18, TTC3, NUP54, TRAF4, MMS19, OBSL1, DMAC2, SGK1, DPM2, CPT1B, PSMD8, RUVBL2, RBM45, CCS, EPB41L2, WDR11, PSMD13, FBL, DDX39B, SNRNP25, SCARB1, PCSK7, TRPM7, PNP, STING1, CARD19, ZKSCAN1, RBM41, ILK, FXYD5, RPS6KC1, ITGB6, LAMP1, RHBDF1, ABHD11, ACTG1, CARM1, AKAP8L, CCDC88B, LCN2, PACS2, DDX17, DNAJC4, KDM5C, USP14, RANBP1, COG2, ALDH16A1, GSAP, TSLIG3C, RSRP1, CD151, EPHA1, ALS2CL, MICALL2, NDUFA10, ZBTB35, RABGGTB, TMEM120A, PIN1, NSG1, TJAP1, RPS28, CRB3, TTC14, CYTH2, AP3D1, DHPS, STARD10, ADGRF1, PDGFC, POP5, OGFOD2, MRPL2, ZNF692, ZNF3, ZMYM2, TXNIP, MCAM, CEP164, MSL1, ANKRD11, ITPRID2, UPF1, BRPF1, TSPAN31, RPL28, SYNM, GNAS, FAF2, SLC50A1, AHCY, SORBS3, NISCH, NIT2, NOSIP, MBD6, LRCH4, WDTC1, SLC16A3, MAD2L2, NF1, NDUFS3, SLC3A2, PFDN5, IPO4, ROMO1, GTF2H4, HTT, DCTN3, CTSF, SNRPE, WDR81, TMEM94, TPM1, CCDC125, MIF4GD, UBC, ADM, PIP4P1, GOLGA2, DEDD, ARFGEF1, RNF220, MAPK8IP3, WDR24, YDJC, TIMM21, DYNC1I2, WDR6, CREBRF, NUP35, ORMDL1, TSPAN1, SLC44A1, RAPGEF3, AKR1B1, MUTYH, FXYD3, C8orf58, ARF1, ARHGAP32, CCDC24, DOCK6, CCNDBP1, TTC5, KLC2, PRKDC, CDCA7, TGFB1I1, NUP62, RIOK3, RPS20, SLC41A3, KRT8, APBA3, TPRN, SPHK1, YJU2B, ARL16, CENPV, WWP2, VPS16, POU5F1, PPIA, TKT, CREBZF, RACK1, NAPRT, HGS, DEPDC1, ANO7, DBN1, MOGS, TCAIM, COPG1, METTL25B, TMEM234, SPEG, POLR3GL, USP34, SULF2, SYNE2, DNAJC11, DAZAP2, NID2, NBEAL2, RPL31, SRA1, STRN4, APBB3, MAN2B1, TAB3, GTF2F1, RNF181, PBXIP1, IGSF9, P3H1, RPL30, THBS1, GAK, KIF22, RMND5B, CUTA, TNRC6A, ZNF300, HMGXB3, POMT2, FBRSL1, KTN1, RALGDS, TUBB6, MCOLN1, RTF2, ARHGEF1, INTS8, NAA25, ELAC2, RPS11, WDR19, ARHGEF4, NKTR, SIRT7, FNBP1L, RABL6, KRT15, LMNA, FBXW5, PTMA, MLST8, DNAH10, DCAF15, SLC6A8, POR, RPL4, HDAC3, COX4I1, MPPE1, DYNC1H1, RRP8, PSME2, RPL10A, WAC, NMT2, UCK1, TCEA2, BRAT1, SEC23A, BCKDK, EIF2A, ACTR1B, PARP9, PI4KA, TSPAN17, CCDC14, DMKN, EI24, SPRYD3, TMEM222, TCOF1, ECSIT, TMEM161A, COQ6, EIF3D, IFRD2, PACRGL, SMARCE1, SARAF, TMC6, MED17, ELOB, HSF1, ACAD8, DFFB, POLR1C, SLC35A5, TANC1, NR3C1, TSTD1, GRB7, HDAC7, EIF4G1, UBE2T, DGCR2, MFN1, CLPP, PPP1R8, BAP1, NT5DC2, PHF1, PSMC5, GPATCH4, HSP90B1, CCDC74A, POLD1, SF1, BICD2, GORASP1, HAUS7, PTBP1, ANKRD13B, BMAL1, CDCA5, XPO1, RNF167, RAB4B, DNAJB2, GAPDH, DALRD3, MAP3K6, KLK11, RNF213, UBQLN1, CAPRIN2, GRINA, CCDC120, RWDD2B, SRRM1, STOML2, CHTOP, GPAA1, STMN1, NFKBIA, PIH1D1, TMEM141, QRICH1, KRT18, UBR1, PDCD2L, CAPN2, MPV17, DDR1, CLK3, SMTN, EMG1, HDGFL2, WDR74, MSRB1, RPLP1, EPN2, NSMCE1, MAP7D1, ACTB, CDC23, PPP2R1B, AKR1C1, PIAS3, COMTD1, VPS11, VPS52, MAP3K7, PLXNB3, PISD, EEIG1, TRAPPC11, SKIC3, HDGF, SIRT6, TMEM208, UBE2Q1, GNB2, MAU2, NAPEPLD, DGAT1, IRF9, MTMR11, NIT1, MAMDC4, TRAPPC13, AMDHD2, MICAL1, NUDT8, L3MBTL2, CREB3L4, SEMA4B, TMEM129, THOC5, CFAP410, EFCAB7, ERI1, SBF1, NARF, PTK7, B2M, PSME1, POLK, RPP30, NAGPA, TTC31, MTO1, EXOC3, RABGGTA, SSR4, PCK2, GNPTG, EGLN2, VPS37A, RIN1, SLC4A2, MKNK2, MAPKBP1, ATP6V0B, AP1M2, PSMB10, TRNAU1AP, ATXN2L, MLF2, ABHD16A, TPCN1, ST3GAL1, ILF2, U2AF1, IFI44, ERBB2, SMPD4, NAA10, PFKL, BAX, NOP2, THOC6, PLEKHG3, LEMD3, SLC75A1, NELFE, ATXN7L2, MTA2, CSK, PLSCR1, C6orf136, AP2A1, SREBF1, DSN1, H2AZ1, YIPF3, RPRD1A, CTDNEP1, DRG2, MBNL2, SH3TC1, STX18, MXD3, GTF3C1, NELFCD, DNMT1, CCHCR1, NAA40, RPL13A, NSMAF, USP36, GPX4, NAGK, RPL37A, MZF1, RPL12, COMMD4, QTRT1, NDUFS2, BDH2, NCOR2, AAMP, VIM, EIF6, MRPL4, RNF126, CC2D1B, KRI1, KLHDC2, C1QTNF6, WDR73, SERPINE1, UBXN4, PRKAG1, ANKRD52, WDR83, HYI, RHOC, PPP1R16A, GPS1, ANAPC5, PELP1, CDC16, ERBIN, MFF, SEC24C, RIN3, ECHDC2, DDX19A, MAP2K7, TRAPPC6B, MRPS7, TREX1, C1orf174, LSR, ATF4, CPSF7, SLC25A39, USF2, E4F1, APEX1, PSMD12, DCLRE1B, ATP13A1, APBB1, VPS28, MIIP, ATG16L2, LY6K, PLEKHJ1, CLCN3, ENDOV, CFAP119, ARRDC1, TRIM41, TPM2, MAP3K12, CFB, NECAP1, HLA-C, MAEA, FASTKD4, SRSF1, DBF4B, DBNL, WDR46, ADARB1, SLC29A1, CDK2, PKD2, ADAM10, PLXNB1, PPP5C, UBXN11, SLC6A9, CHID1, FAM135A, ASPSCR1, HAGHL, CETN2, TNFRSF14, THEMIS2, ELMO2, RC3H2, SMOX, PRRC2A, SEMA3B, PMM1, TASOR2, RNF123, C21orf58, PTGR2, EIF2B5, TRA2A, RBM3, PILRB, RPLP0, MYL6B, PCCB, PPP1R12C, HMGN2, BTN3A2, POLE3, DGKA, UBE2D3, BCLAF1, ACAD11, CD46, HIP1R, ZC3H14, IQGAP3, PYCR1, JTB, HSPG2, TLCD3A, SERAC1, RPL23, PPME1, RPL3, NFE2L1, POMT1, GLYCTK, MTUS1, CD276, ZCCHC8, IFI16, NDUFV1, SPSB3, DHX9, MLKL, LONP1, MVD, NFKBIZ, UBXN6, CAPN1, GRK2, BCL3, YIF1B, ACAA1, DDX39A, RANGRF, CKB, NCAPD2, SPTAN1, RSRC2, PTPN18, TNS3, PRP4K, CASP1, PARP1, MAL2, HPS4, SPINT2, ATF3, SUN1, CTU2, DUS3L, PIDD1, RPL13, RBM19, MOK, PCDH1, RNF185, POLL, PITPNM1, RPS2, PTGS2, GIT1, OST4, TMEM184A, MYBBP1A, CELSR2, RPS16, RBM8A, RUSC1, DPAGT1, RPS3A, PCNX2, GGH, NUDT16, KRT6A, SLC12A4, OXSM, PSEN2, TM7SF2, RPS26, STK11, ILF3, PLPBP, TRABD, HDAC2, GSS, ZNF593, SIGMAR1, CRIP2, KCNN4, ALDH3A2, EXOSC9, TDRP, PPOX, RPS7, SYT8, JUP, PIGO, POLRMT, HMBS, NDUFS7, PIGQ, CDC42SE1, SRRM2, ABCD4, MAGED2, REXO2, NADSYN1, UNC119, THOP1, ATG16L1, RELA, F11R, POFUT2, GDI2, ELF4, IL32, MTF2, RBM25, ABHD14B, RPS27, CDK20, GALE, ING4, MAPK3, ABCC10, FMO4, TMEM41B, MEN1, CSNK1D, RIOK1, PSMC3IP, SPAG5, MRPL20, PREB, PLEKHN1, CCNL2, TTLL3, REPS1, CLK1, PLK2, NOC3L, ASL, ZGPAT, TMEM79, FRMD5, EIF3B, TPT1, MCM3AP, ITGB4, MTCH1, RBMX, TSEN2, E2F4, ZBED11, TAF1C, TMED9, GBA2, XAB2, TRAPPC2L, RNPEPL1, KRT17, CDC37, DDX41, MRPL23, ARHGAP35, C1D, SOCS2, RPAP1, PSMD4, ARHGEF39, PRR11, POGLUT2, SEC14L1, PRR5, INVS, SLC39A10, RPL18A, MED23, NUDT22, ATG13, MPDU1, LLGL1, CCDC90B, CYB5A, DUT, TNFRSF25, POLR2J3, EMD, WBP1, PGAP3, KLF4, FTH1, MATR3, PDZD11, HEXA, RUSF1, SETD5, CORO1A, METTL23, PLCB2, MANBA, NPEPPS, SYTL1, GRN, CIZ1, SSRP1, P2RX6, SLAIN2, HDAC1, ZSWIM7, CYB5R1, RAB24, HACL2, PAK6, ZSCAN2, JMJD8, PSMD2, SYVN1, UBXN1, MRPS22, TRPT1, AMZ2, LRTOMT, STARD3, LTA4H, DDIT3, AMBRA1, DCAF11, UBA5, RGP1, RPS27A, STEAP2, FHIP2B, POLM, RBM6, INTS11, KDM3A, SIRT2, SGSM3, SMARCC2, HEMK2, PAF1, NDUFAF7, ARMCX6, GBP3, KATNB1, PDCD6, GMPR2, ANXA4, UNC50, ABCF3, KDM3B, USP11, STK16, G6PC3, NUBP2, B4GALNT4, MYL6, DERL2, BMI1, TMEM98, CDK16, NCKIPSD, DHX37, PORCN, SUN2, MED16, RAN, MRPL52, FDXR, TCF3, EFNA1, DENND5A, FANCI, HSPA9, ZNF438, STAT5B, SHPRH, TATDN1, CWC15, RNH1, CLMN, OS9, NPIPA1, RPSA, ZMYM5, CENPT, CNBP, PCBP4, LDAF1, EFTUD2, REX1BD, SLC2A6, ABHD17A, XBP1, HMGN1, ARL6IP4, PSMC1, CCDC88A, GET4, RUFY1, RLIG1, GNL3, OXA1L, TMEM259, MAN2C1, NOL8, MACF1, ITGA5, RPL7A, TIMM17B, KRTCAP2, RFNG, TBK1, TAP1, JMJD7-PLA2G4B, ABTB1, GTF3C2, CHD9, PFKM, LPCAT4, STIL, DLG1, ABL2, RPL14, RRM2, BRD2, ZNF232, XPNPEP1, PIGH, DGCR8, ZC3H18, PCBP2, HEXD, GPC1, SART1, SLC25A37, LRP1, EIF5A, LEMD2, NPEPL1, PGAP2, SETDB1, UNC45A, TBC1D20, HNRNPA1, CLN3, CIAO1, STUB1, TAF9B, BCKDHA, ZDHHC13, BIRC5, PLCD4, MAP2K2, TSSC4, SF3B1, GBA1, TCF25, FAM50A, SHKBP1, SAFB, CDK4, HOOK2, GPATCH2L, ELMOD3, MINK1, VAMP1, ERCC3, ARF5, FN1, TMX2, TRMT6, RGS12, SBNO2, TRMT112, BICDL2, RPS27L, SLC33A2, ZFPL1, ULK3, ELOVL1, SNX21, RREB1, FARSA, NXF1, HCFC1, RNF40, FIBP, TOP3B, CBS, DPF2, PA2G4, MED25, EPS8L1, SLC38A7, PKD1, SH2D3A, COL7A1, PINK1, PRMT2, ATR, FAABTP, LRRC41, VPS13B, APEH, NMRAL1, RPS15, SLC20A1, TONSL, RPS21, BBS2, ZNF12, ZZZ3, PCYT1A, PPIL2, FAHD2A, DUSP28, ATG9A, CHMP2A, TXNDC12, GSTZ1, TFAP4, RPS15A, SPATA7, PLK3, STAT6, ANO9, UCKL1, LTBR, NONO, WDR62, PNPLA2, CPNE2, TSLIG2, SENP3, INTS3, SLC25A1, FAM219B, TCIRG1, PLAGL1, FNDC4, FAAH, ARL8A, ETHE1, SFT2D1, POMGNT1, SCHIP1, S100A13, ACAD9, DCXR, DYNLL1, COP1, AKT1, GCA, NME3, HEMK1, BTF3, FAM133B, ARHGAP27, MTX1, ZNF789, SUOX, GALT, TSPAN4, HLA-B, GATD3, LLGL2, ELP5, AAAS, LDLRAP1, SSH3, DNAJA3, NUCB1, SLC25A11, TRPM4, BAZ2A, NOP16, ZFAND2B, RPL10, NABP2, PLEKHG5, NDUFB10, ZSWIM8, HSPE1, IKBKB, TUBGCP6, ETV4, COX7C, EEF1D, KRT5, LDAH, SAMD8, BIRC2, TMEM150A, DGKZ, IDH3G, NKAPD1, KIAA1217, FLAD1, FLOT1, TAPBPL, OSGEP, CAD, NRBP2, MITD1, RANBP3, ACD, IRF7, NSMF, FKBP2, RPS6KB2, PRICKLE4, TNK1, CRTC2, GTF2H2C, KMT2C, DPH7, GTPBP2, KAT8, SAMD9L, RNF207, DDX52, DDX11, GGA2, DDX56, CLPTM1L, ECH1, BRD3OS, IFT80, TIMELESS, AP5Z1, LIG3, SLC25A3, ACCS, OCEL1, LPCAT3, RBM39, GFUS, NOL11, SNX17, POLR2I, PRMT5, EWSR1, ELOVL5, DENND4B, SAT2, ALDH3B1, GTF2H2, PPP2R2A, POT1, SUGP2, USP21, MOV10, FZD6, PPIE, PHPT1, SYMPK, NEURL4, METTL4, VARS1, PQBP1, GSDMD, FTSJ1, MORF4L1, CDK18, DHX38, ARHGAP23, ANKZF1, TRIP10, ATAD3B, TRMU, FBXO9, BLTP2, MRPL55, INTS6, NIP7, DUS1L, PKN1, SSX2IP, EHMT2, METTL17, ZYX, GGNBP2, ARHGDIA, CLCN7, HAUS5, CLUH, ACP2, NACA, HLA-A, ATP5F1D, DLG3, RELB, RPL9, SUPT7L, LARGE2, ARMC5, USP42, KDM2B, OCIAD2, LAMB2, MFSD12, DRC4, TGOLN2, HK1, TUBA1A, CASP2, PTGES2, MED8, DAP3, MKRN1, ZWINT, MCM10, TRIP6, CHKB, COPS6, NECAB3, FBXL6, USB1, DPH1, DHX8, DDX5, ACTR10, LYPD3, PHAF1, CENATAC, CD164, TRAPPC4, SHFL, GTPBP4, HRAS, UBL5, CARS1, ABCB6, SELENOS, AACS, SLC25A14, CDC40, TUBA1B, MOSPD3, GPAT4, DDX55, COPS3, HAX1, PHKG2, SLC52A2, TEP1, NCAPG2, POLR3C, ANAPC4, CANT1, PICK1, NUCLEOLIN, DVL3, RIPOR1, SLC37A4, RETREG2, PHF19, HMG20B, CCDC107, NSD1, NPC1, VCP, SIDT2, TMEM218, NUP88, SOD2, GIGYF1, RPS6KB1, SLC44A2, HTRA2, ANXA5, MRNIP, COQ8A, SLC10A3, MAP3K1, PRR14, EML3, ESRP2, SFI1, DDX47, PIGV, RAD23A, DCAF7, ABHD4, ALDH4A1, C9orf72, CALM3, FLNB, SREK1, ZDHHC5, STAT2, ALKBH6, THOC1, GATD1, RPAIN, CHCHD5, CSRP1, ZNF598, PSMA4, HECTD3, SRSF7, MRPL49, EIF4G2, MCM7, TNS2, RPS3, PLPP5, FXR1, C14orf93, MAP1LC3A, GPD2, NECAP2, IRAK1, RPL18, BECN1, ZDHHC12, P4HA2, UROD, DDX23, SUPT6H, ADAMTS1, PWP2, PYCR2, PLEKHA1, IL1B, CPSF1, HDAC10, TAMM41, CNNM3, BCS1L, ESPL1, VPS13D, MCRS1, PITRM1, FZR1, CCDC28B, NSUN5, LZTR1, EED, EIF3F, RAD54L2, METTL2B, MRPL28, ITGA3, RASSF7, SETD4, TIMCC, BCL2L11, GPS2, EOGT, KLF8, TEPSIN, ZNF446, PTPN6, CLU, NPRL2, ABCC3, STX10, GLYR1, UQCRQ, NCKAP5L, MT1E, ZNF76, MBP, YBX3, YIF1A, PAN2, COG4, SHMT2, MAGED1, TAF6, PCDHA13, DYNC1LI1, SRSF5, TTC19, PAXX, FUS, ORC2, TAF1D, CUEDC1, ACTR3, CCPG1, PGGHG, KLHL21, SLC35H1, PRPF39, SPATA20, MYO9B, ARL2, DCTN1, CPLANE1, KIF18B, PABPC1, ARPC3, GGA3, NPHP3, PHF6, U2AF1L4, RRP12, SNAP23, KLHDC4, METTL3, RBBP7, STARD5, PNISR, ESYT1, SNRPA1, ROBO3, PRPF40B, CDCA3, CTC1, TTC8, RPS18, P4HTM, HNRNPH3, KAZN, COASY, WDR70, SH3TC2, MARF1, GCDH, CHD4, SNX15, GBP1, TFAP2A, HYOU1, SSBP4, TRIM16, UQCRC1, TKFC, MFSD2A, HCFC1R1, NOL6, ATG4B, EIF5, TRIM6, AUP1, PPP4C, SLC22A5, KLK5, PTPN21, LYPLA2, AQR, ALOX15B, SF3A2, ANKS3, VMA12, CRELD1, EPS8L2, WRAP73, ANKRD54, KIZ, AP1G2, ZMIZ2, SRP14, FLII, CDK11A, PHF12, SEC14L2, IMPDH2, DNAJC2, EIF4A1, EXOSC2, PSRC1, ANKRD13D, LIN37, TMEM147, TPR, RHBDF2, PLOD3, GUK1, TECR, MRPS18A, ZNF317, USP5, TPM3, MTA1, ILKAP, DPP3, NR2C1, WDR45, RECQL, TRIM27, POLR2G, IRF3, LFNG, EFHC1, ATOSB, SH3BP2, IFT122, ANKRD28, FSAF1, CNPPD1, ANKHD1-EIF4EBP3, ZNF655, HNRNPM, NUDT5, SKIC2, XPOT, BRD1, ELF3, CEP95, STXBP2, MMS22L, PLD2, IFT22, ASCC2, COPS5, SIMC1, IFT27, TRPS1, SELENOM, TMEM175, EPCAM, MOCS2, FYCO1, CLK4, PLXNB2, ACADVL, MED15, DCAF13, PDE4DIP, SCAMP2, B9D1, TRIM28, REV1, TP53, QKI, CERS2, HNRNPH1, SETMAR, HSDL1, ARHGEF16, IL17RC, USE1, HDAC6, ASXL1, H3-3B, OTUB1, ISCU, STX4, CSNK1G2, EZH2, USP16, EEF2KMT, MLX, EEF1A1, CD55, INO80E, RBM5, SMARCD3, HLA-F, DZIP3, DRAP1, XRCC1, NPAS2, NCAPH2, WRAP53, WDR90, ARHGAP21, MAT2A, BHLHE40, PLCD1, LMF2, MYO18A, IDH3B, TRMT1, MGAT4B, CDK5RAP3, AXIN1, HNRNPC, TBCA, ALAD, PRKCSH, CEP350, CTPS1, ADCK5, ATG4D, FASTK, NOL3, TGFBI, HDLBP, CCNK, CEP170, PNPLA6, ATP5MC1, PHB2, ZFAND1, OAZ1, CYP51A1, EXOSC8, TRIM45, PXDN, CTSA, CALCOCO1, USP15, DPP9, C1orf35, RPL38, CREB3, PPP1CA, TMEM107, FCSK, PPM1J, ZFYVE26, MECR, CCNB2, DVL2, CDK10, THADA, CCDC74B, RPL17, FADS3, PRRG2, EML2, NCLN, RPP21, SLC5A6, BRF1, GTPBP3, PDXDC1, ARSA, PER1, CAPN10, CCAR2, PTCD3, PTPRM, GRSF1, PSMA1, TRIM22, TACO1, PML, RAB3IP, RMC1, SLC2A4RG, TINAGL1, KRIT1, MYD88, TM4SF1, ENO2, CXorf38, HELLS, RAVER1, IBTK, RBCK1, SLC38A9, LRRC57, COMMD3, NLK, ALKBH2, IMP4, MOB2, IFT43, TMEM132A, CHORDC1, TBC1D25, NCK1, PKP3, PHC1, MLXIP, SLC39A9, HMGA1, NOL12, SLC25A44, RMP64, RNASEK, INTS15, PSMB9, ABCC5, NUP85, MAT2B, MUS81, WDR12, TMEM91, FASTKD3, SLC25A35, USP39, TBL3, CLEC16A, RPS4X, HARS1, TTC23, EDRF1, EIF4A2, VPS26C, CPNE3, CDC45, UFD1, SLC26A6, TINF2, UHMK1, FCHSD1, TNFRSF10B, THAP7, ITGB1BP1, DECR2, DDX24, MED12, IFI30, TMUB2, PEX1, PRC1, PPP1R35, LGALS1, CSTPP1, HSD17B4, DPP7, PSMC4, SLC22A23, ARID5A, CXXC1, CKAP2L, CDCA2, MED13L, TRIM33, BPHL, SLC2A3, SCLY, RECQL4, TOX4, GMPPA, INTS6L, RRAS, PLD3, COQ8B, EPN3, ADCY6, CHCHD7, ZFC3H1, UBA52, ZFYVE19, CPNE1, CFAP298, SHISA5, ABCB8, EIF1, EXOSC10, COMMD7, MAP4K2, RHOT2, BUD23, UNC93B1, PABPC4, SSB, ZNF276, PRODH, PCYT1B, ARFGAP1, RPL8, TMEM138, RGL2, CSF3, AKR1C2, SCRIB, CCT8, TROAP, NEK9, SLC4A11, DXO, PIGS, LSS, PSMB8, DNAJB12, FDX2, SMYD2, DDX46, ARAP3, RPL6, PTPRF, MAGOHB, OTUD5, WHR1, CD82, R3HCC1, SLC27A1, TUBGCP4, PNKP, ZSCAN25, IDI1, DCTN2, NPHP4, PSMB4, MTG1, ECI2, TMEM33, RAB34, GLG1, PDLIM4, FTSJ3, EDC4, USP20, LUC7L, TUBA4A, IFT140, PRIM1, PTTG1, EIF3M, LZTFL1, CIAO3, ATP13A2, SNX16, SLC37A2, DDX27, NUP160, MIB2
